Gene lists read by software from the paper's tables and supplementary files (Rummagene). Names were converted to human gene symbols, whatever the organism studied; row order is not kept.

Genes (16): SURF1 DNAJB2 YARS1 AIMP1 TFG MYH14 MED25 PMP2 SPTLC3 MPZ MFN2 AARS1 ARHGEF10 GJB1 ABHD12 AIFM1
Column: v1.xml--Nerve_biopsy

Paper: PMC4545408
